Gene lists read by software from the paper's tables and supplementary files (Rummagene). Names were converted to human gene symbols, whatever the organism studied; row order is not kept.

Genes (9): CLK1 MINDY1 PPP1CA PPP2CA PPP5C PRKACA PSKH1 PTPA UBE2I
Column: NIHPP2024.07.31.606098v1-supplement-1.pdf-2-Protein_Name

Paper: PMC11312608
